Paper: PMC6858347
Gene lists read by software from the paper's tables and supplementary files (Rummagene). Names were converted to human gene symbols, whatever the organism studied; row order is not kept.

Column: 41598_2019_52886_MOESM2_ESM.xlsx-S1-Unnamed_3; 41598_2019_52886_MOESM2_ESM.xlsx-S3-Unnamed_1
Caption: Supplementary Tables
Genes (1295): P2RX4, BET1L, AKR7A3, NET1, BOK, RETREG3, SLC8A3, ACADS, PSMC3IP, ODF2L, DOLPP1, RAB17, ZNF721, FRMD8, CACNA2D2, ARHGEF19, HDAC5, APRT, RNF214, FBXL14, PPP1R7, SFTPA2, ARHGEF7, ZNF141, LRP2BP, FAM50B, SBNO1, POLA2, GET4, STRIP1, U2AF2, TMPRSS5, CCDC73, SLC6A17, MLH3, INPP5E, DDOST, IP6K1, ATP5PB, TUBGCP3, OLFM1, ACBD4, TRMU, UNC119B, ZNF134, CELSR2, LAMB2, DBF4B, LCN10, RPL27, ZNF628, CHKB, PCNX3, GSTM1, FCF1, SLC26A1, TGDS, ABCD4, VEGFB, ARRDC1, GATC, SIRT4, TTYH3, YLPM1, ZNF543, SFSWAP, SPG7, CSTF3, STK25, STK32C, ECI2, TAFA3, IFT43, REXO1, SBF1, TIMM21, SORBS2, NSF, NDUFB5, ADAMTSL2, KCND3, BRI3BP, PIH1D2, CLCA2, NDUFS6, GGACT, ABCD3, ZCCHC3, DBNDD1, ATP13A2, LRRC27, ZNF276, AARSD1, ZNF264, KCNC4, TUBB3, PNMA1, ANKRD17, ZFP36L1, ZBTB18, BRD1, EFNB2, TJP1, TSC1, SDHA, RXRA, RUNDC3A, GTF2B, FRG1, ECHS1, COQ6, ACSF3, ZNF444, ARSA, USP22, MAP2K4, CDK10, MST1, KANSL1, DHRS3, P4HTM, EIF2B1, KNTC1, LPCAT1, RAB20, STRN4, RBM7, DPH5, TWIST2, ALX3, AMPD2, CD59, PPP2R2D, MYC, CYB561D1, BRD3, AK8, APEH, KAT5, NECAP2, ING5, CUL4A, BCO2, INPP5A, ZNF71, CASP8AP2, SLC38A9, NELFB, AREL1, CLIP1, CLDN25, GNA12, SDHB, SYCE1, MEOX1, DRC8, ZNF417, HGSNAT, SLC9A3, NLRP2, WWC2, MYO16, ZNF419, PKN2, EDF1, CYP4V2, BACH2, TBL1XR1, AHCYL1, CLDN10, TAFA5, TCTN2, SIRT3, SPRN, HDAC4, ENSA, ATP9B, RAP1A, TUBD1, CDT1, ERCC5, PLK2, LRRC8B, MUS81, WNT7B, RILPL2, SETD1B, KIAA1549L, TMEM141, LIG4, SYCE3, MUL1, OR2W3, HIPK3, NICN1, AMY1A, EXOC3, CNTNAP1, ALDH6A1, ATP4B, DNAI3, SIRT5, RPAP2, URI1, SDHD, POP4, ZW10, PIEZO1, AAMDC, EGFL7, SMYD3, ZNF644, KAZN, ATP8B3, SPATA2L, PRRC2B, EXOC2, GOLGA3, KMO, SMIM8, PGPEP1L, ZNF672, ZNF580, CCT2, ARL6IP4, EFHD2, ATG2A, PRKAR2A, TBC1D22A, AGPAT2, SPATA33, OPN3, CALY, TCTA, SLC34A3, FBLIM1, GPR146, GCLM, GBP2, ADSS2, NBR1, ANKLE2, KLLN, MIDEAS, MCL1, TTF1, TRMT112, NUP214, PSMG3, IGSF9B, LIN52, CBLN2, SLC6A12, TTC8, LRRC8C, BRD3OS, TRIAP1, TTC9, PNMT, POU2AF1, MLC1, SIGIRR, EXO1, NNMT, TBC1D20, SLC66A2, CNST, NOL7, MLEC, ARHGAP29, FNTB, MCOLN2, ARL2, FAM43B, CCN1, SIPA1L1, HSPB8, FBXO15, NCKIPSD, SLC25A45, GALNS, GNAI2, ZFAND2A, SIDT2, RPS6KL1, CYBA, ZIC2, AKR7L, MORN3, BATF, BBC3, POGLUT2, COX18, AMY2A, PTGDS, PTPN22, BRAT1, CHAMP1, MAP4K2, PM20D2, ALG8, NLRP7, CDPF1, CDKN1B, CPT1B, CAPZB, UFSP2, DGKQ, STXBP3, SIPA1, LCN6, ZBTB17, TMEM229B, SLC44A3, PSMD13, COX19, CEPT1, UBE3D, PIGH, TCP11L1, LRRFIP1, KLHDC8B, MLX, ZNF658, SURF1, RNF186, CTSW, ULK1, TMEM106A, TUBG2, ORC3, STAT3, CCDC85B, D2HGDH, EVI5, RNF166, SSNA1, ANXA11, FIBCD1, DPYD, TARS2, PTGR3, CTBP1, ZFYVE1, FAM149A, ZNF550, COX20, PLEK2, ATP6V1D, PYGM, GNB4, DENND6B, AMIGO3, B4GALNT4, EZH1, ANO9, TMEM132B, FBH1, UBE2J1, DNAL1, CCDC196, CELSR3, GCN1, PRDX5, RBM5, LCN12, RNF212, NDUFC2, RIPK1, FANCA, NBL1, SNED1, PADI2, GSTM3, PGM5, CIMAP1B, GRN, SLC30A7, IGSF21, ING1, RPS6KA4, RARS2, SNX25, PTEN, CDKN2A, PLEKHM1, PLA2G2D, DDX47, ATP11A, TMCO4, PDGFA, PCGF3, UBAC2, CDC42EP2, ASB6, GMDS, WRNIP1, SPPL3, DHX37, IFITM5, MAPK12, GMPPB, NALCN, WDR6, FAM89B, SHANK3, ZNF274, SYNJ2BP, KMT2C, ESRRA, LMO4, CLCC1, TENT5A, FAM20C, ARL17A, ZNF703, FAM234B, GNG5, PINK1, ZNF784, ZNF579, BORCS5, PSRC1, SETX, HCAR1, HNRNPU, ANKK1, LRRC8D, PPP1R14B, USP28, TAF13, RRAGD, CLYBL, VPS33A, S1PR1, UBXN10, RNASEH2C, PIM3, ZNF256, OTUD3, SNAPC4, PPP1R26, DIXDC1, MIER3, DIABLO, ZNF304, HORMAD1, COPS9, RDH13, FKBP2, EP400, CALML5, SRSF5, IFRD2, ZNF587, MICALL2, CPLANE2, DDI2, PHPT1, ZNF605, SCCPDH, MRAP2, VPS26B, ZNF84, SH3BP5L, DNAJC16, TAGLN, IP6K2, YEATS4, MRPL49, FRMD1, ZNF639, TBC1D7, CFAP251, ABCA2, AMT, MBNL2, DRAM2, MYO7A, MRPL47, TRIB3, TRPT1, SCLY, HEMK1, LRRC39, MC1R, LPAR6, RNF34, EIF2S1, CCDC62, SOX12, MAPT, MRPL36, RSRC2, MRM2, FZD2, UFL1, UBA7, FDX1, RBFA, IMPDH2, MBP, ZNF516, GTF2A1, ZNF664, SH3GLB1, BBOF1, CCDC18, NBPF1, BICDL1, SUDS3, MAP3K11, NLRP6, UBTF, TPP2, BSN, ACOT6, RAMP2, IRF2, CNN3, HFM1, TMEM184A, ZC3H14, TGFB3, ZNG1F, IL15RA, CALM3, CAMK2N1, SRSF12, RNPEPL1, DCUN1D2, TTC38, PRRG4, ERC1, ZNF695, MTG1, ADAP1, WNT2B, ELFN1, PGM3, MAX, MAMDC4, ANKRD11, EXTL2, VN1R1, PRDM2, GLMN, PLEKHH3, MYL5, KCNK7, TEX30, CYB561D2, QSER1, RNF208, MAFK, APOLD1, DOP1A, TMEM160, HIGD1B, SEL1L, NMT1, POP5, PLCD3, UBE2S, PALMD, KYAT3, ZFYVE26, B3GAT1, RWDD4, MAP3K9, PNPLA7, CSF1, SAC3D1, CEP164, LPAR3, PPP1R1B, GTF3C4, ERLIN2, GPBP1, THYN1, BCL10, TCERG1L, SLC9D1, CYB5A, PCID2, DUSP3, FUT9, ABO, TMED5, FAM161B, ACOT2, TENM3, DNAJC3, ZNF236, VPS25, GPATCH2L, ZNF124, DPF2, FNBP1, RILPL1, EXD3, MAPK11, SPPL2C, PSEN1, TUBGCP2, PASK, TUBB2A, SPIRE2, DZIP1, HUS1B, CROCC, TMEM86B, REXO2, RNH1, SEC16A, IFITM2, CYB5R4, SNX7, MRPL41, PKP3, CHST12, PTS, PLEKHM2, NQO2, PLEKHF1, AMZ1, RDX, ABCA4, HEXIM2, ZNF10, ANGEL1, ZFPL1, MDN1, SLC39A9, FRS2, HEBP1, RBM17, RABL6, AP4B1, CRAT, RBM44, ABCC4, FOS, GFOD1, LRRC37A2, GSTM4, RDH11, VAT1, GTF2H3, DALRD3, CTDP1, FUBP3, CREBL2, AKR7A2, RTTN, VDAC3, LRRC37A, LTBP3, MANEA, RBCK1, TFB2M, GAB2, CDKN2B, BECN1, CCDC177, CCND1, CAPN1, CAMKK2, PYY, TMTC4, POMT2, MST1R, ZC3H12C, ZNF581, ESRRB, DRC11, TFDP1, SNAP91, GFI1, C1QL1, PTGR2, ARIH2, PIGG, SNX8, FNBP1L, TERT, WNK1, ASB16, ZNF292, CDKN2AIP, LFNG, IRF2BPL, SNW1, SCO2, ZNF606, IBTK, DPP7, RIC8A, TUSC2, ZNF669, ZMYND10, SLC71A1, NEK9, ACOT4, TMEM203, ALG12, STON2, PPIF, CCDC71, GLB1L2, MCUR1, ESPNL, CCDC110, PPP6R1, FARP2, ENTPD2, COQ5, MVD, HSPB2, HDLBP, CCDC77, NCAPD3, SERPINB6, B4GALNT3, ADCK1, MAD1L1, FH, NAGLU, GPR88, ZIM2, PCCA, PDE6B, CPLX1, SRSF9, GLB1L3, HYAL1, SEMA3F, NAT14, CCDC43, FNTA, GAL3ST2, GPR180, TOR1B, ZNF776, ATP5ME, NOTCH3, INTS4, NAXD, DRC4, FHAD1, TUBG1, MPHOSPH9, PPP1R12C, ZC3H18, DDX31, POLE, ZBTB16, SYNCRIP, WNK4, ENTPD5, DENND2D, BCL2L15, ANKMY1, TRABD, BTBD8, NTNG1, TPRN, GTSE1, GRK1, ME1, CDC16, LSM12, PTPN21, MPP2, ZNF407, IL17C, VPS51, CEL, PARD6G, POMT1, EHBP1L1, CTTNBP2NL, SAMD13, CASP9, TSHZ1, CLPTM1L, ZNF692, FBXW5, MED22, GSTZ1, CDH15, GJB7, MIPOL1, CHMP1A, WNT5B, RPL7A, DCAKD, NOXA1, CCNE1, PER2, TRIM58, RTCA, CCDC88B, RPF1, ZNF524, NUDT22, AMY2B, ZNF17, RBMXL1, TEX29, RWDD2A, ZNF460, ZFP28, TXNL4A, ALKBH1, STIP1, PPP6R2, GALNT16, CLNS1A, CCDC127, GRTP1, NPDC1, MON1A, SLC35A1, EMC1, TMEM167B, ATP6V0A2, STAT5A, KLF16, UQCR11, ZNF26, LRIG2, VASH1, AP5B1, IL17REL, DAG1, MMP17, CNDP2, IL18, HSPB7, SDCCAG8, COL4A2, DBT, MRTO4, PSMG4, SLC15A1, COASY, NPAS1, BCL7A, ATG4B, DIO2, TRMT13, GPR107, RNGTT, GPC1, HCAR3, IL2RA, DNLZ, TMEM115, KLHDC7B, IFI35, ZNF551, EIF2B2, PNRC1, HSD17B1, PANX2, TASOR2, NPRL2, VPS9D1, GAK, RNF123, ERH, ALG9, PRKAR1B, EML5, PIK3CA, COPS8, UPF3A, ARHGEF10L, SDK1, PGGHG, ISOC2, MBD3, SIK3, GPR19, CDC14A, DNAH10, RANBP9, MED6, IPO5, SLC25A39, SETD9, EIF3B, SPATA7, PNMA8B, CHML, USP35, AACS, PDCD6, PAFAH1B2, ISCA2, TM9SF2, ATP6V0A1, DUSP22, NUMB, TIMM8B, FGFRL1, MIGA2, CARS2, CCDC92, BRD9, MCF2L, NDOR1, SLC25A20, SRXN1, SERPINB1, BPHL, NSMCE3, PXMP2, CNTD1, LRTM3, ZNF749, TMED2, MRPS25, DACT3, ARL4D, ZNF268, RASGRP2, ERBB2, MFN1, ABL1, PLEKHD1, HIP1R, CISH, ZNF814, ZNF732, NDUFAF4, FAU, ALG14, ADIPOR2, FCN2, FUT8, DLAT, ZNF718, CTBS, BUD13, TRAPPC2L, PCNX1, LAMP1, ZNF547, GBP3, ACAD8, IL6ST, QRICH1, UCK1, MAPK8IP2, MPP3, SLC22A23, ZNF140, LRRC26, KLHDC7A, PEG3, RALGDS, SPEN, CASP14, AGMAT, JAKMIP3, CCDC8, UAP1L1, SIK2, NAGS, EXD2, HDAC10, KMT5C, STK24, MYLK4, AHCTF1, MAP3K1, UGGT2, CDC7, ZNF496, GPHN, CD300LG, PNMA8A, PALS1, LTO1, RND2, KMT5A, DENR, SUN1, BIVM, ADAM21, GDI2, ZNF667, KIF26B, HEXIM1, AKIRIN2, SPATA32, GPATCH8, COL6A3, VIPAS39, DCAF5, IKBKB, HP1BP3, TMEM101, TLR3, TYMP, HACL2, EPN1, KDM5A, RPL5, USP13, NUDT1, USP4, ING2, ATXN7L2, ANKRD10, SCYL1, TMEM132C, FKRP, HERC2, SLIRP, COX16, ARGLU1, TMUB2, CCDC174, CLCA4, SLC26A6, ACTL6A, HYAL3, IRS2, NLRP9, JDP2, PRKD2, ZNF773, GRAMD4, ABHD13, DLST, IFITM1, ZNF595, IFITM3, TRIP13, UQCRC1, PAOX, TUBAL3, HYAL2, TMEM51, ZCCHC8, MAP3K7, PRPF38B, ZSCAN5A, VAV2, GOLPH3L, CELSR1, PAPLN, CACFD1, DIPK1A, GPR63, BRCA1, IQCE, CADM1, LYRM2, PWWP2B, CSMD1, ST7L, CCDC9, CDC42BPG, NDUFAF3, DUSP28, PMPCA, RSBN1, MAPKAPK3, F3, RAP2A, PTGES, COX6A1, CNTNAP3, GDPD4, SZRD1, MLPH, SNRNP35, GRIN1, ZNF787, NRXN3, PLXNB2, HSBP1L1, ALDH4A1, TCF25, ZNF416, SLC66A1, PRKAB1, VENTX, CYP2E1, PGAP3, SLC12A7, TMEM63C, POLB, DUSP16, RUNDC1, CAPN10, ZMIZ1, NACC2, MTF2, TMEM175, IGF1R, RPRD2, SAMD15, PPP5C, ADNP2, DNTTIP2, KNDC1, DNAJC4, ZNHIT2, MEX3D, ZBED4, SPTLC2, PPP2R5B, MICOS10, SYVN1, RBM6, VTI1B, ZNF548, SLC52A3, EHD1, DDAH1, DHX8, GAPT, RSF1, PLEKHH1, HENMT1, THAP4, TUBGCP6, RPL28, TM7SF2, RABL2B, RNF10, CRELD2, PLA2G2A, DCTD, TRAPPC11, CNR1, TCAP, ZNF778, SNX14, IDUA, USP20, KLHL32, RHOA, OXGR1, CTU2, PXN, HEATR4, SSX2IP, SNX15, ZIK1, CERK, MMS22L, SYT6, RELA, TOR1A, TMED10, TTC12, FOSL1, NAALADL1, DESI2, GPRC5A, TMED8, FLRT2, DEF8, HTR3A, PTPA, ZNF805, ATXN7L3, MAN1B1, TMEM254, EPHA7, ZNF544, AQP11, ADAM20, ASB1, ANKS1B, NOC4L, CAMSAP1, KCTD21, ANAPC5, DDX51, PRP4K, INTS1, ARHGAP35, IFFO2, HRAS, PPP2R1B, ZNF530, BAD, ABCB9, ANKRD16, ZNF217, RWDD3, ENTREP2, RNPC3, NOXRED1, PSME3, ADAMTS13, DEFB132, GPR137, PTDSS2, PPARA, CEP170, RPL13, ACOT1, CBFA2T3, LTBP2, ACR, KCNMB3, NDUFA10, NFATC1, ADPRHL1, SARDH, PGBD2, AFDN, GPRC5D, CHI3L2, TMEM120B, DR1, KIF17, NCAM1, RAD52, FDXACB1, ZC2HC1C, EFTUD2, NRSN2, PLCB3, NCAPH2, FIZ1, MEN1, ZNF410, FOXA1, FBXO42, CEP72, MRPS2, HIF3A, SLC49A3, PCSK7, RASSF1, GSTM2, DOCK9, G6PC3, IFT54, SOCS6, GFAP, ANAPC2, HNF1A, ZNRD2, EFEMP2, CDHR4, CRYAB, SLC25A34, OGFOD2, PTBP2, ADM2, PAK1, SEMA3B, AMIGO1, KCTD14, UBR4, SLC25A4, LRRC43, ADAM11, PKDREJ, GALC, STARD3, TTLL5, LMF2, RB1, ZNF511, AURKC, TGFBR3, BACE1, ZIC5, ZNF549, CARD11, EHMT1, ENTPD8, HSPBP1, ZNF670, COA3, CSNK2A1, USP19, BCAR3, PSMD9, EPHA2, DNAAF19, NCOR2, FARP1, DDX55

Column: 41598_2019_52886_MOESM2_ESM.xlsx-S4-Unnamed_1
Caption: Supplementary Tables
Genes (64): ATP8B3, NOTCH3, MRPS25, LRP2BP, TTC8, ZNF703, ACTL6A, ZNF217, PGPEP1L, HERC2, CDKN2B, TEX30, FANCA, ACAD8, SIRT3, HGSNAT, DUSP22, CCND1, ARHGAP35, MYC, RSF1, PPIF, ZMYND10, LRRC27, FRMD1, CCNE1, EHD1, USP22, ANKS1B, LPAR6, CSTF3, GPR146, REXO2, PGM5, TBC1D7, TUBD1, DEFB132, TSHZ1, CREBL2, FOXA1, PNRC1, CPLX1, RPL5, MAP2K4, ERBB2, IL6ST, CCDC77, AK8, ANKRD17, CCT2, VDAC3, TRMU, PRKAB1, MCL1, CSMD1, RBM17, UBE2S, TRIP13, RUNDC1, DNAJC16, ANKMY1, DESI2, KMT2C, PTEN

Column: 41598_2019_52886_MOESM2_ESM.xlsx-S6-Table_S6_Amplification-driven_gene_dependencies_among_cis_genes_in_amplifications_in_TCGA_Breast_Cancer
Caption: Supplementary Tables
Genes (252): NALCN, ZNF639, RSF1, NDUFS6, ZNF606, PCCA, LTO1, TBC1D7, EPN1, FIZ1, FBH1, NLRP2, ZNF548, ZNF71, ZNF703, CHML, NDUFB5, ZNF530, ZNF419, ING1, PEG3, SLC6A12, UBE2S, PPP1R1B, ABCC4, MRPL36, MCF2L, IL2RA, ZNF579, TMEM254, ZBTB18, ZNF773, PNMT, MBNL2, IGF1R, ZNF217, MIPOL1, FRS2, AHCTF1, BRD9, PLEKHF1, CCDC73, CDC16, ARHGEF7, ANKRD17, SMYD3, CCND1, KDM5A, TEX29, PIK3CA, DCUN1D2, DRC8, URI1, STK24, TRIP13, ALG8, ZNF784, TUBGCP3, ZNF549, GRTP1, ZFP28, LAMP1, ANXA11, ZNF692, ZNF695, TGDS, EXO1, ZNF544, PPIF, ZNF787, NAT14, RBM17, TFB2M, ERBB2, ADSS2, ANKRD10, ZNF805, TMEM86B, SCCPDH, CLDN10, KMO, ZNF814, HIPK3, CARS2, ZNF416, IRS2, VN1R1, PPP6R1, TERT, ABHD13, CEP72, CD59, ZNF304, SH3BP5L, ATP4B, WNT5B, ZNF672, YEATS4, ADIPOR2, TPP2, ZNF547, PAK1, GDPD4, NET1, ENSA, KIF26B, ADPRHL1, MYO7A, ANKRD16, SDCCAG8, HNRNPU, EFNB2, ZNF444, ZNF134, GRK1, TARS2, RAP2A, TEX30, GAB2, COL4A2, ZNF256, SIRT5, BIVM, SLC12A7, ZNF496, ZNF776, FOXA1, AAMDC, RPL28, GOLPH3L, MYO16, CLNS1A, NLRP9, OPN3, LRTM3, ZNF460, CLPTM1L, ARGLU1, PDCD6, KCTD14, USP35, SLC9D1, ZMIZ1, CASP14, SDHA, MFN1, U2AF2, CLYBL, ZNF580, USP22, MCUR1, ZNF670, RAB20, POGLUT2, ERCC5, UPF3A, TBL1XR1, ZNF669, TFDP1, ERC1, ZNF124, ISOC2, TM9SF2, TRIM58, ZNF587, MRPL47, AQP11, TUBD1, COX18, CCDC77, KCNMB3, UBAC2, LPCAT1, PGAP3, ZNF551, TMTC4, WNK1, ZSCAN5A, CSTF3, ZNF264, PPP1R12C, DOCK9, SLC9A3, ZIK1, TUBAL3, NDUFC2, ATP11A, MYC, COX20, ZNF274, DZIP1, ZNF628, INTS4, UGGT2, POP4, ACTL6A, HORMAD1, ZIC5, GDI2, QSER1, FH, MCL1, ZNF550, CUL4A, TCAP, USP13, NOTCH3, RAD52, MRPS25, CNST, CCNE1, POLB, NOL7, CEP170, VDAC3, OXGR1, ZNF667, OR2W3, CHAMP1, ZNF524, ZNF581, ZNF417, RDH13, HACL2, GFOD1, ZIC2, FBXL14, LIG4, IPO5, SLC15A1, KCTD21, CALML5, ZNF543, ZIM2, IL15RA, PGBD2, SFTPA2, AURKC, GPR180, IKBKB, B4GALNT3, TCP11L1, NLRP7, KIAA1549L, ERLIN2, RANBP9, PRRG4, STARD3, DNAJC3, RPRD2, CCT2, ZNF749

Column: 41598_2019_52886_MOESM2_ESM.xlsx-S10-Unnamed_1
Caption: Supplementary Tables
Genes (731): SGMS2, PIH1D2, MRPS25, FASTKD5, GALNT11, TOP3B, NICN1, ARL6IP4, ECHS1, CYFIP1, MYNN, VPS72, SPAG8, CDK10, GNG7, INTS6, MOB3A, ZFHX3, RUNDC1, ATP9B, GATA3, TRAF4, CCNE1, NFE2L2, FRMD1, PARVA, ING5, TIMM21, MICALL2, NOL7, GATAD1, SIPA1L3, BACE2, SETDB1, LAMP1, PLXNB2, PNRC1, RFC4, ZNF329, TTC38, BDP1, MDM2, AGL, FLT3LG, CRKL, PFDN2, SSR1, KIAA0825, RELCH, TRMU, PPARG, FUT8, MAPKAPK2, TRIM37, PDGFRA, COX18, TPCN2, PARD3, HSD17B4, ZNF703, TSR3, PRDM15, TTC8, RCOR1, PIBF1, CDKN1B, IFT88, ABHD12, CD151, SETMAR, AP2A2, RYBP, STK24, CCDC107, NDRG2, USP22, GINS1, HSPD1, MCCC1, TPD52L2, DUSP22, SGMS1, GRAP, ZBTB44, SHROOM2, ZFP36L1, POLR3A, ADD1, TNKS, RHEB, IRF7, IRAK1, TPP2, KCNIP4, PIGX, CCDC125, PPM1H, FASTK, NUB1, NDUFB9, WTAP, CDC123, N4BP1, UHRF2, DMD, FANCA, RSF1, PAK6, STPG1, NSMCE3, MIER2, VDAC3, TACC3, POU5F1B, ITFG2, ZCCHC3, CSTF3, TNFRSF10B, IGF1R, BTRC, QKI, NRIP1, RFC1, SLC37A4, AP1S3, RLF, RALY, PHF10, RPN1, KLF5, GATM, KAZN, REPIN1, TMEM203, TULP4, DUOX1, AP1G1, TUBD1, MOAP1, GPR39, MIB1, PRDM2, MYL12B, EIF5A2, TEX30, GRB7, PARK7, FRG1, TMPRSS2, PES1, PIGV, MYB, PPID, CYP51A1, NEDD4L, RNF126, SULT1B1, LSM1, TBC1D7, ARHGAP35, SUPT5H, RIT1, PARD6G, MICAL3, ZMYND10, PPP1R13B, SESN1, GPR146, FBXL19, AUTS2, FKBP4, YBX3, B9D1, ARID1A, FAM220A, CREBL2, PAX9, CAST, SDC1, DPAGT1, PGPEP1L, CSMD1, KCNJ12, GAB2, SKA3, GPHN, GBE1, STX19, AXIN2, AKR1C2, MRFAP1, TAPT1, CLASP1, TIMMDC1, DKC1, BIRC2, SLC52A2, STX18, USP42, DPH2, CDK4, ZNF12, GOLM2, NSD1, THYN1, HDHD5, ERBB2, ATAT1, PGM5, MFN2, PTP4A1, ATP8B1, DFFB, KCTD1, NDUFV1, PPFIA1, PAN3, ZNF671, TRIP13, SLC20A2, SEMA4C, ASCC2, UBAP2L, CLCN4, STRAP, PDCD6, NEDD9, ARHGEF11, TOX3, RHOBTB2, COPS8, GPR160, INPP5K, PDHX, NECAP2, DNAJC16, GORASP2, ISCU, TERT, TRIM44, HDAC7, CLMN, PGAM5, DNM2, AKR1C3, FOXP1, REG4, BEND3, LETM1, KLF12, PSMD8, DLST, IRF9, XPC, YWHAZ, RPSA2, MKRN1, URI1, AK8, YAP1, ELAC2, TESK1, RNF144B, MOV10, FAM32A, FRS2, RALGAPB, ST7, CD274, RBM34, SPAG5, CLPTM1L, RBM17, PER2, SLC10A3, ATP2A1, RBBP7, MTAP, VEGFA, METTL17, MIER3, MCL1, YY1AP1, ACAD8, SAXO6, FYRD1, IRF2, CDC25B, CTPS1, SIRT3, HGSNAT, PTPRD, SQSTM1, CTC1, SUMF1, FOXM1, ZNF217, ETFDH, ZNF750, EPC2, ZSCAN32, MIPOL1, CDH13, TBL1X, WDR37, CIC, MRPL46, PHRF1, RAB14, FADD, PDCD1LG2, XPNPEP1, XTBD1, PRPSAP1, LARP4B, CUTC, SAT2, TIMM17A, ANKRD24, KLLN, CCT2, IP6K1, ARHGAP45, SDHD, ALG12, MBTPS1, NPAS3, FABP6, EDEM1, CKAP5, HAUS2, DERL1, LAP3, ERICH1, MSTO1, SNX13, MIEN1, TRAFD1, CCDC57, FHIT, SLC35D4, KMT5A, ZNF236, ZDHHC1, BICC1, CTF1, ZMYND11, GTPBP4, PLPBP, MYT1, TSPAN2, PARPBP, RCOR3, ALG10, RAD23A, NIP7, SMARCA4, PFKP, UBQLN4, MAP2K3, SDHB, INTS9, TGM1, GMDS, CCDC6, RABL2B, BABAM2, PRKN, TOX4, DESI2, ATP6AP1, CCNG1, TRIM21, TPX2, GRK6, CCNQ, NRG1, SNAPC4, GJB2, AURKA, ANKS1B, SLC25A30, RAB12, PRR14, FOXK2, RILPL2, ZNF587, BRD4, R3HDM4, EPN2, TWF1, UNK, CRELD2, ZNF292, LPAR6, TRIT1, CRY2, NOTCH3, MED13, RB1, PPIE, RAD52, JAK1, RAD17, EZR, CDK16, MDM4, TTC28, MACROD2, ABR, GOLPH3L, MYC, CYB5D2, APBB1IP, RCBTB2, CD81, IGF2, TIRAP, BTG3, SET, CHMP2B, GAGE2D, SIDT2, PDRG1, IFT70A, TCAP, BRMS1L, KDM6A, ESRP1, YWHAB, MRPS16, PACRGL, TFAP2A, CDKN2A, GAP43, METAP2, MAP3K6, PRDM5, TPSB2, TES, RPL5, ARHGEF39, UBE2S, FJX1, SNAI2, TINAG, SH3YL1, JOSD1, MRPS26, RBM48, MYOM2, HERC2, GGA3, TAF11, TPI1, PAICS, TMEM175, ACTL6A, PTRH2, SLC47A1, STARD3, NCOR1, AMACR, AP1B1, SERINC1, LRRC27, METTL4, NF2, SCO2, KMT2C, FLRT3, BCAP31, UBE3A, PPP2R2A, DISP1, ABCF3, CHD1, SERP2, TRAF2, CHD8, ZNF446, TCF25, MARCHF1, RAP1A, MET, AP4B1, CAPRIN1, MED23, SNX25, MLIP, LMBR1, BYSL, CRYL1, MAPKBP1, EHD2, ETFB, ORC6, LAS1L, FOXA1, WWOX, CLK4, CDC42SE1, FAM120A, TUBGCP6, PTEN, PPIF, ZNRF3, YPEL5, PANX1, MBP, BCL2L1, ZDHHC18, NFIB, QTMAN, CNST, NOTCH1, HADH, AP2A1, APLP2, CDCA4, AHI1, PGAP3, AGBL5, GABARAPL2, EEF1E1, ARPC1A, PRKAB1, ELP3, CCND1, TRNP1, PRKDC, PDE4D, BET1L, R3HDML, CABLES2, EI24, TJP3, GATA4, MYOM1, CHRFAM7A, LTO1, TDRD3, NGEF, TH, SMAD3, SLC25A4, MELTF, EHD1, TMUB2, PTGR3, SLBP, PIK3R1, PMPCB, DLG2, ZNF717, EXT2, OMG, L1CAM, AKT1, ZNF765, ARMC9, ANKMY1, SFN, SINHCAF, EGFR, TMEM81, FRMPD2, PAPSS2, FEM1C, SIVA1, KAT6A, CREBBP, PSKH1, USP7, TUFT1, CBFA2T2, TEPSIN, DEGS1, RECQL5, FAM3A, REEP5, FZR1, AKIRIN2, CHAF1B, CCDC127, MARK3, GZF1, ARHGEF9, NSD2, CHMP7, SMAD4, CLN5, ZNF721, TBC1D20, MCF2L, NF1, BRIX1, MTMR10, SELENOS, CPLX1, CARD8, NSD3, IMMP2L, ELAC1, ENSA, REXO2, WDR76, LRP2BP, ARPC2, BBOF1, TMPRSS5, FGFR3, ADORA2B, ZNF84, CCSER1, CHP1, CTNNAL1, PCBP4, RWDD4, ALG3, ADAMTS1, PHF3, MAST3, GPS1, GDPGP1, MPHOSPH8, NEGR1, EML4, RAB3IP, DCUN1D2, EP400, KRABD3, TYMS, PNPLA6, GDI1, CCDC77, ARHGAP12, LIAS, PLD1, PLXDC2, PARP4, GLB1, ZNF658, STK11, APH1A, VAV2, CAB39, ATP8B3, GSTK1, BCL2L13, MKS1, CDC42SE2, COG3, NFIA, TAF4B, FNTA, AKAP8L, KDSR, DMRTA2, DNAH10, SLC12A6, CBX3, TMEM165, LYSMD4, ETFRF1, DSTYK, UBE2O, RAB3GAP1, NEK3, E2F6, ADK, FGFR1, PCNX4, SOX4, CCDC106, PARP2, WDR7, IRF2BPL, CMBL, CIRBP, LAGE3, CERK, JAG2, TPRG1L, ZNF530, PAIP1, GALNT7, CDKN2B, ZC3H7A, PLXNA3, VAMP3, FEZ2, SPDL1, MALT1, SNRPA1, PARD3B, MAP2K4, DPY19L3, ARID4B, ERBB3, WNT7B, NAA20, BCL11A, TGIF1, KRAS, DNAJC25, PRXL2C, CDHR2, GOLGA7, TMEM62, ZMYND19, USP30, ZC3H14, BOK, PLP2, IRS2, SKI, DYRK4, SYNJ2BP, SOX2, GCOM1, SEC61G, EIF4A3, KIAA0513, B2M, ANKRD17, MED20, TMX3, ZNF485, ULK4, OSBPL2

Column: 41598_2019_52886_MOESM2_ESM.xlsx-S11-Unnamed_1
Caption: Supplementary Tables
Genes (717): EXOSC10, ASB7, NSD3, PPFIA1, PALB2, RAF1, STXBP5, FXR2, MCPH1, TM2D3, PSMC5, CNOT2, WDR20, FBXO42, ADO, PTPN13, FEZ2, CTPS1, DIS3, AKR1C3, TM9SF4, KAT6A, MRPL39, ZBED4, MED20, RPAP1, RPSA2, UIMC1, ANGEL2, UPF3A, FN3KRP, CGGBP1, SETMAR, CSMD1, LAS1L, GDI2, SCCPDH, DEAF1, FRMPD2, SOX2, QRSL1, ATP9B, ZBED1, MED16, WWOX, SSR1, PGAP3, PPIP5K1, AMBRA1, SYT8, ARL8B, ZSCAN22, CEBPA, FAM120A, RELCH, PPP1R8, WBP11, VEZT, MRFAP1, DERL1, GBA2, PPP2R2A, RHNO1, AMER1, CSNK2A1, EPN2, AFDN, DPY19L3, RNF144B, FBXL19, SLC35D4, SLC25A3, MTAP, RALY, PTPRD, PLGRKT, LSM1, B9D1, SMARCA4, DMD, KMT2C, NAA20, TM9SF3, TFG, ASAP1, TMEM129, PDE4D, OFD1, POU5F1B, AKAP8, IFT46, MAEA, ZNF398, PARK7, FADD, NFYC, SRPRA, MPHOSPH8, CLN8, MIEN1, MAPK1, BRD9, TOX4, SRSF4, IDO1, ERICH1, RPL7A, UBL4A, SIPA1L1, FLRT3, YWHAZ, IRAK1, VEGFA, SAT2, ORC4, VAPA, MAP2K4, LTO1, CTC1, PLPBP, STUB1, PPP6R2, SLBP, RCL1, DISP1, PFDN2, MYNN, SOX4, VAV2, SPIDR, PPP3CB, TBCD, NAT10, SLC4A1AP, ARHGEF9, GTPBP4, MYCN, CEP104, HDHD5, NFIB, MICU2, TMEM18, EXOC2, MED13, OSBPL2, CLNS1A, KCMF1, ORC3, CDK16, PCID2, KBTBD3, ERAP1, CTDP1, GOLPH3L, BRD4, REG4, CDC25B, MLYCD, VDAC3, PDRG1, MDM2, DLST, PPARG, RAD52, XPNPEP1, AHI1, CLPTM1L, ITPR2, HNRNPA3, GMDS, TXNL1, ETFB, PRDM2, NUP107, URI1, GNPAT, PDCD6IP, RNF146, CMBL, ZNF275, FBXO25, LRP1B, COP1, NME5, MAD2L1BP, RNPEP, NAPA, WDR7, MYC, TFB2M, WIZ, DNAJA2, KPNA1, MFAP1, CAP1, RAB14, AUTS2, TEPSIN, EP400, ERBB2, VPS72, MYOM2, SNRPN, RTF1, NOL7, LSM12, DKC1, APEX1, AHCYL1, NDUFAF5, PHRF1, TBC1D22A, MALT1, ZNF658, SLC15A4, CLCN4, TMX3, RBM48, PSMD8, CHMP7, DESI2, SGMS1, FOXC1, RBBP7, LRRC28, MFSD8, TSG101, CBX3, PARD3B, TENM4, TMEM185A, MAP2K3, BET1L, HARS2, SHROOM2, DCLK2, TERF2, MLX, CREB3, TPX2, GZF1, TINAG, ZC3H7A, PRUNE1, FIP1L1, GPBP1, PPP6R1, FKBP4, PACRGL, ATPAF2, RB1, EEF2, LARP4B, TTC19, PGPEP1L, UBAC2, COQ10B, LRRC27, MDM4, PDAP1, AP1G1, GDI1, SFSWAP, DHDDS, PLP2, FBXO9, NRG1, YPEL5, MRPS27, SNRPE, SLC10A3, DHX35, KRIT1, TRAF6, PAPOLG, MARK3, GID8, SMARCAL1, ETFRF1, IMMP2L, UBE2Q1, DLG2, CCNE1, REEP5, UBE2D3, NOM1, MTRF1L, THADA, CCDC120, NIF3L1, TMPRSS2, PTPRN2, NSMCE2, PRKN, NUP50, PI4KB, FNTA, MBTPS1, FEM1A, EIF4A3, RNF34, PHF10, RAD23A, GPS1, GOLGA7, KCNIP4, DNM2, OMG, NUP98, ANKRD39, ABCF3, CHD1, FBXL14, CLN5, PROS1, ZFHX3, ALG12, KLHL12, TMEM41A, FYRD1, CUL4A, IQSEC2, CDKN1B, CDK4, SLX4, SOX9, UBE3A, TEX10, QRICH1, ELAC1, ATG13, COMMD9, CSNK1D, PSMD7, TBC1D10A, ING2, SEC16A, GRK6, NEDD9, AMZ2, NCOR1, RIC8A, FAM167A, VCF1, ACTL6A, FXR1, ABRAXAS2, DHX16, STK24, ENSA, SLC12A7, RAD51B, IMMP1L, MIB1, NOTCH1, SINHCAF, CCDC6, RMDN3, RAB3IP, TERT, EIF2AK1, HDLBP, EI24, KIAA0825, USP16, B2M, PITPNA, PSMG3, PAF1, SNX13, PARD3, YTHDF1, HRH2, GRB7, TBC1D20, FNTB, MRPS7, TMEM126B, TAF8, SRP14, KLHDC4, CC2D1A, PAN3, GPR108, GGA3, GPC1, CAP2, RAVER2, ENY2, DST, SUPT5H, VMA12, TDRD3, TMEM259, TES, EXOC7, PHF3, RBM17, HM13, ATP6V1G1, IKBKB, UTP15, KDELR1, ZNF223, MACROD2, RBM22, REXO1, PRPF6, HACL2, ALG9, ABCD4, METTL4, SNX3, COL4A5, SAP18, BRD7, MED17, MTA3, DDX10, TMEM186, VPS53, TLK2, GARIN6, TSFM, RBM11, USP14, ARPC1A, GPHN, DPH2, ZBTB45, DEF8, NSMCE3, WRNIP1, GSK3A, CCDC77, APMAP, TRAF2, PDGFRA, HLCS, TSN, CCNY, PTEN, TACC3, NECAP1, PRMT7, GPN1, PLB1, SMAD4, TMEM11, FAF2, TTI1, INTS4, CNOT3, IFT54, PPIF, WDFY3, PRKD2, TUBGCP2, TMEM87A, RARS1, PRR14, UBE3C, STARD3, GABARAPL2, DDX47, ERLIN2, PPIE, ZGPAT, ZNF217, DHX38, MIER2, USP30, ZW10, NFE2L2, GOT2, XRCC6, HERC2, PIGG, ZSWIM1, TIMM21, RUBCN, TNFRSF10B, CCSER1, KDM6A, ZMYND11, ZMYND19, NAA10, TRAPPC12, BTG3, USP4, CREBBP, PIP5K1C, PLRG1, CYFIP1, RPN1, TM2D1, UFSP2, MBIP, KIN, GBE1, TUFM, CDH13, TBL1X, ITGA6, PDHX, ZNF584, RNF214, TRIM13, AKR1C2, COPS7B, TBP, SETD3, TADA2B, STX19, TPCN2, ACP1, DNAJC21, ADCK2, BCAS2, GATA6, TFDP1, CSDE1, DEGS1, RETREG3, WDR70, PLXDC2, TXNL4A, CD2BP2, QKI, KLF5, SAP30BP, ZC3H18, DCP1B, FAF1, ALG10B, DCTD, C2CD2, SNAP47, RYBP, ASCC2, STK11, TGIF1, NDUFV3, BCL2L1, RIOK1, LSG1, MARCHF1, MED4, TRIM37, SEC61G, FZR1, IGF2, BEND3, CGNL1, DNTTIP2, SUMF1, RARS2, PPM1H, GATAD1, MED9, LANCL2, ZNF292, IDI2, ERAL1, EVI5, ERBB3, NEGR1, ZNF530, POLR3C, KLLN, TAF3, ZNRF3, EIF2B1, CUL1, MTLN, UBQLN4, CCND2, CCT2, PAIP2B, UBE3B, SMAD3, DCAF5, RABL2B, CSTF2T, PTP4A1, R3HDM4, TRNT1, IQCE, R3HCC1L, ARID1A, ATP6AP1, ST14, RNF40, CDC16, VPS33B, MRM2, ZNF717, TWF1, FHIT, GLIS3, UBE2G2, METTL17, IRF2BPL, PIGV, CTBP1, TARS2, TCF25, NF2, ARHGEF39, PPID, EIF4E2, FAM3A, ANKRD17, COX18, TOX3, TMEM242, USP19, SPOPL, IRF2, COG3, AKT1, NUDT14, MIPOL1, ZDHHC18, NELFB, EXT2, CDKN2A, BRD1, CSTF3, GTF2B, ULK4, TAF4B, SKA3, HDAC7, CHD8, IFT70A, CDKN2B, TAF11, SP100, SENP5, TTC28, ADIPOR2, STK25, LETM1, PAIP1, FOXP1, NUP62, SELENOS, WDR24, CTTNBP2, KRAS, TMEM165, CAPZA2, FGFR2, TRIT1, MEN1, NSD1, ZNF706, EGFR, LRRC47, LIAS, MBD1, ANXA11, ZNF557, ARHGEF11, ZBTB34, BCL2L13, ANKS1B, NUB1, UCK1, ZNF324, LRATD2, BIRC2, DNAJC11, POLR3A, NARS1, PNPLA1, RERE, GRK1, GGPS1, SNAI2, REPIN1, UNC93B1, RAB3GAP1, CCNG1, USP25, SLC10A2, VPS26B, CHP1, FRG1, USP22, HSD17B4, FAM133B, RNF185, NEIL2, PRORP, LLPH, OSER1, CCDC174, TOMM20, TESK1, NPAS3, FRS2, CCNC, MCMBP, CIRBP, GAK, MRPL50, HSPA13, CNST, GPN2, MYL12B, NF1, BECN1, TUBD1, ABHD12, RIPK1
